Paper: PMC10996593
Source: Rummagene, which extracts columns of genes from supplementary tables. Genes are given as human symbols even where the study used another organism, and not in the table's order.

Column: media-1.pdf-62-HNRNPA2B1
Genes (23): ACP3, ALCAM, ATP5F1A, EFL1, EIF2S2, GNS, GSR, HSPG2, IQGAP1, KLHL24, KPNB1, MACROH2A1, MYH10, MYH11, NAP1L1, NPHP4, PDLIM5, PRKDC, SHPRH, TAOK3, TBC1D32, TFG, XRCC5
